Paper: PMC11452346
Gene lists read by software from the paper's tables and supplementary files (Rummagene). Names were converted to human gene symbols, whatever the organism studied; row order is not kept.

Column: 41593_2024_1749_MOESM4_ESM.xlsx-Extended_Data_fig3-Unnamed_27
Genes (18): ACAD9 ACSS2 MAG MOG HMGCS1 PGM1 FABP7 MBP BDH1 HSD17B10 ACSL6 ATG3 LAMP2 ECH1 FABP3 HK2 ACSF2 LAMP1
